Paper: PMC7848645
Gene lists read by software from the paper's tables and supplementary files (Rummagene). Names were converted to human gene symbols, whatever the organism studied; row order is not kept.

Column: main.nxml--Experimental
Caption: 4, and 5, respectively, and the 13C chemical shifts are presented in Tables 6, **7**  13C chemical shift in ppm of H-4, M-4, Br-4, and Cl-4C1C2C3C4C5C6C7C8C9C10C12gbah
Genes (8): C12orf57, C2, C3, C4A, C5, C6, C7, C9
